Paper: PMC8009153
Source: Rummagene, which extracts columns of genes from supplementary tables. Genes are given as human symbols even where the study used another organism, and not in the table's order.

Column: kjim-2019-204.nxml--CHARGE_consortium
Caption: top 10 most significant genes and p values of lung function are shown in **Table 3**  Association results for all genes identified in SKAT analyses (KoGES)DFFACHST15DEFB135MOGAT2BSXSPTY2D1DEFB118PTGDRMYBL2
Genes (5): AGER, ARHGEF40, FAM13A, MAF, TNXB

Column: kjim-2019-204.nxml--Gene
Genes (9): BSX, CHST15, DEFB118, DEFB135, DFFA, MOGAT2, MYBL2, PTGDR, SPTY2D1
